Paper: PMC13782842
Gene lists read by software from the paper's tables and supplementary files (Rummagene). Names were converted to human gene symbols, whatever the organism studied; row order is not kept.

Column: MCO2-7-e71154-s001.pdf-0-Unnamed_0
Genes (56): ADIPOR2, APH1A, APP, ATP2B1, ATP6AP1, ATP6AP2, ATP6V0B, ATP6V1B2, ATP6V1C1, ATP6V1D, ATP6V1E1, ATP6V1G1, ATP6V1H, BSG, CD4, CD47, CDC50A, CHP1, CYBRD1, DDOST, EDNRB, ERBB3, F2R, GNA11, GNAI2, GNAI3, GNAS, GNB1, GNG2, KCNAB2, LAMP2, MAGT1, MC1R, MGST2, MLEC, NCSTN, NDUFC2, NPC1, ORMDL3, PIGU, RNASEK, SIGMAR1, SLC16A1, SLC1A5, SLC29A1, SLC31A1, SLC3A2, SLC75A1, SLC7A5, SLC7A8, SNCA, TNFRSF10B, TRPV4, TTYH3, VDAC1, WLS

Column: MCO2-7-e71154-s001.pdf-1-Unnamed_0
Genes (54): ABCG1, ADGRG1, ADIPOR2, APH1A, APP, ARRB1, ATP6AP1, ATP6AP2, ATP6V0A1, ATP6V0B, ATP6V1A, ATP6V1B2, ATP6V1C1, ATP6V1D, ATP6V1E1, ATP6V1F, ATP6V1G1, ATP6V1H, BSG, CD81, CHP1, DDOST, EDNRB, ERBB3, GNA13, GNAQ, GNAS, HTR2B, KCNAB2, LAMP2, MAGT1, MGST2, MLEC, NCSTN, NDUFC2, NPC1, ORMDL3, PIGU, PSEN1, RNASEK, SIGMAR1, SLC12A4, SLC12A7, SLC16A1, SLC1A4, SLC3A2, SLC75A1, SLC7A5, SLC7A8, SLC9A1, SMO, STING1, TMEM120A, TTYH3
